Paper: PMC10853199
Source: Rummagene, which extracts columns of genes from supplementary tables. Genes are given as human symbols even where the study used another organism, and not in the table's order.

Column: 41431_2023_1486_MOESM3_ESM.xlsx-StepA-ORPHAcode_gene
Genes (167): KCNH1, DDHD1, GJB1, PLEC, NIPA1, SDHA, AFG3L2, SLC2A1, ACTA1, RAB3GAP2, POMT1, FKRP, PLEKHG4, SYNE1, AFF4, ALS2, GNE, REEP2, TGM6, MYMK, POMT2, KCND3, ATP6AP2, MYOT, CYP7B1, COL2A1, FXN, AP5Z1, SQSTM1, GMPPB, SIL1, VPS13B, POMGNT2, BCR, NEK1, TMEM43, FGF14, ATP6V1B2, SPG7, TGDS, CACNA1G, SPAST, SELENOI, KIF7, ERLIN2, GALC, ATP13A2, SACS, SDHB, TTN, RAB3GAP1, SDHD, PNPLA2, AHCY, POMGNT1, KIF5A, LMNA, ATN1, VCP, FARS2, RUNX2, CRYAB, GRHL3, SDHAF1, GBE1, GBA2, UBB, PQBP1, DAG1, MCTP2, PRPS1, GNAI3, FIG4, ANO5, FAM149B1, KCNE3, SPG11, MME, DYSF, RBM10, SPART, PDE6D, SGCA, HINT1, FKTN, PNPT1, TCTN3, WDR48, SOX9, FHL1, CPLANE1, DVL1, DVL3, LMNB1, VAMP1, CYP2U1, SNRPB, POMK, INPP5K, TELO2, HSPD1, B4GAT1, TMEM231, FZD2, PDYN, ACTB, DPM3, MARS2, KCNN3, CAV3, SCARB2, SGCG, PEX10, CRPPA, TPP1, COL4A1, FOXG1, SYNE2, WNT5A, TCOF1, PRICKLE1, COL11A2, CAPN1, CCDC88C, TMEM216, ATL1, KAT6B, CPT1C, TBCE, EMD, CHCHD10, SCN4A, SGCB, CRKL, LARGE1, PLCB4, TRAPPC11, EDN1, TIA1, MAPK1, CSTB, DSTYK, B3GALNT2, WASHC5, POLR1C, KIAA0753, VAC14, TRIM32, RTN2, COASY, COL11A1, FA2H, ALDH18A1, FLNA, RXYLT1, KLHL9, DHCR7, CASQ1, CACNA1S, PRKCG, CAPN3, PLP1, MYH7, ATXN10, LAMA2, POLR1D, OFD1

Column: 41431_2023_1486_MOESM3_ESM.xlsx-StepA-Offspring_gene
Genes (17): SYNE1, EMD, COL2A1, COL9A3, SELENON, FHL1, SYNE2, RYR1, LOXL3, LMNA, COL9A1, COL9A2, ABCD1, COL11A1, TTN, TMEM43, MYH7

Column: 41431_2023_1486_MOESM3_ESM.xlsx-StepA_variants-gene
Genes (10): RAB3GAP1, KIF5A, EDN1, FLNA, SPAST, SYNE1, GRHL3, COL2A1, KIF7, KCNN3

Column: 41431_2023_1486_MOESM3_ESM.xlsx-StepB1-Case_gene; 41431_2023_1486_MOESM3_ESM.xlsx-StepB2-Case_gene
Genes (23): SLC6A1, ABCD1, SPAST, SYNE1, TTN, UBAP1, PTCHD1, KCNA2, REEP1, DYRK1A, ZFYVE26, CAPN3, KIF1A, KIF5A, SPR, SPG7, ARID2, PNPLA6, FA2H, SPG11, ANKRD11, POLR3A, GBA2

Column: 41431_2023_1486_MOESM3_ESM.xlsx-StepB2-ORPHAcode_gene
Genes (1128): CHD7, PTDSS1, DNA2, ERGIC1, WDR35, STIL, TOE1, SAMHD1, HINT1, AP1S2, TH, TPP1, CEP290, AIFM1, FGF3, FZD2, VANGL2, KIF7, PGAP3, ELOVL5, FANCI, BMPR1B, SLC35C1, ASPM, SNX14, BAZ1B, MCPH1, KLLN, LMBR1, ATP6V1A, SMC3, TBX4, ABCD1, COQ2, FUS, TPM3, DLG3, C1R, TBX1, TAB2, BLNK, DVL3, BRCA1, CEP120, SRCAP, DOCK7, APC, GJB1, NOP56, WNT3, TNNT1, PPP2R2B, LAMB1, SPTBN2, TARS1, TANC2, TGFA, AXIN2, HSPG2, TBCD, GLI2, MSH2, ZNF711, HBA1, JAK3, RSPO2, BUB1, HOXD13, FANCF, GBA2, CSPP1, PLXND1, GP1BB, PEX5, BEAN1, UFD1, GATA3, IRF6, FGFR3, PEX11B, ZNHIT3, NTRK1, AGL, ABCC9, KLHL41, GPC3, PIK3CA, AHCY, NPHP1, SLC30A10, POLG, SIN3A, PCNT, FANCA, STXBP1, IFT122, MAPT, LMOD3, GAA, CUL4B, ALMS1, HNRNPA2B1, SATB2, DHODH, DOK7, TAF1, NALCN, HARS1, ZAP70, COG5, WNT5A, PDGFB, EEF1A2, MKS1, MAN2B1, SMO, RSPRY1, PLAGL1, LRRC8A, FRMD4A, TBP, NCAPD3, UNC80, DHDDS, SMOC1, PI4KA, TMEM106B, TGM6, ETHE1, MAP3K7, AP4S1, ATRX, EED, TREX1, FCGR2C, SLC25A4, CTNND1, CDKL5, DLX4, NXN, APC2, ANO5, MLH1, SALL4, KCND3, AEBP1, MAF, PDE10A, BRCA2, DDHD2, SPG7, SLC19A3, GAS1, HLA-DRB1, PIK3C2A, MAFB, SLC18A3, NIN, SOX5, SLC16A2, CRKL, DLAT, NRXN1, ADAM17, SMARCE1, SDHC, DLK1, SCO2, DDX6, MICOS13, DNAJC6, CLTCL1, OTX2, KIF1C, GRN, DYSF, CACNA1G, ADAR, RUNX2, FLNA, CDH11, IQSEC2, ATN1, TBCK, PEX3, THAP1, SYNE1, AP4M1, HBD, GMNN, NEK1, FTL, WDFY3, HSPB1, TMEM107, TUBB4A, PRKRA, KMT2D, ATP6V1B2, KDM6A, PLA2G6, OCA2, COASY, CLCN1, CD79A, RAB3GAP1, GTF2IRD1, EGFR, UGT1A1, SOX9, COL13A1, B9D2, KCNJ11, HK1, CAV3, DLX3, ALX3, ATXN2, ZFYVE26, ATCAY, FGD1, GABRA2, PIGG, CPAP, GLRA1, MATR3, PSAP, CHRNG, ZNF81, LMNA, TRAPPC4, KIF1A, MYOD1, TRPC3, AFG2A, KPTN, COG4, PEX14, LIFR, BHLHA9, DDHD1, PTEN, KCNA1, ERCC5, LHX3, RAI1, KCNB1, B3GLCT, LETM1, COMT, PIGV, MICU1, TRMT10A, STAG1, KCNK9, IGF1R, GLRB, KCNC3, TOR1A, GAN, RNASEH1, FGB, BRIP1, TMEM240, PALB2, BUB3, GTF2E2, CASQ1, BMP4, COG1, TP53, POMT1, SRPX2, ORAI1, ACTA1, EXT2, KCNJ18, SETX, WASHC5, NBN, ADSS1, MECP2, GRHL3, SPART, RLIM, ATXN3, SPG21, VCP, KIAA0753, KMT2E, PYCR2, IFT80, AGTR2, SLC39A14, UBA5, PEX1, SH2B1, VPS13A, SLC2A1, SACS, B3GALNT2, FOXH1, SHH, MID2, INPPL1, SYT14, LARP7, BAP1, CIZ1, AKT1, DKK1, FGFR1, TRAK1, TBK1, SUZ12, ABCC8, LOX, FBXW11, ANO10, BUB1B, CEP126, RPGRIP1L, FIBP, TCF20, MTPAP, MT-ATP8, PLEKHG4, TMEM237, GRM1, USP9X, SLC35D1, GNE, PRICKLE1, MYF6, PHC1, EFTUD2, VAMP1, LRIG2, ALG11, WDR19, SYNJ1, NF2, TIA1, PGK1, SHOX, MYO9A, PPP3CA, FLNC, WNT7A, POMGNT1, NEXMIF, JPH3, MDM2, SNCA, CDK5RAP2, SLC1A2, PGAP2, PQBP1, ARL6IP1, LTBP4, SLC6A5, GABRA3, HPCA, LMX1B, SLC26A2, BCOR, SIX3, COL1A1, SQSTM1, TCF3, GATAD2B, CDC45, POMGNT2, GM2A, ERLIN1, PEX12, CLCN4, SELENON, IL1RAPL1, CRPPA, SLC25A15, NSD2, HYLS1, PRKG1, DPM2, TELO2, CACNA1B, MORC2, ZIC2, ARHGEF6, RFXAP, PUS7, DCXR, ACSL4, PABPN1, IFT43, PRPS1, FAR1, SNRPB, EXTL3, ADAT3, SLC29A3, MTTP, TRIP11, DNM1, KRT17, SETD2, ZFP57, KY, CDC42, SGCB, ARID2, GALC, OPA3, KIF15, KCNN3, CLIC2, EVC2, PEX26, USF3, PUF60, FOXA2, FGF14, RPS6KA3, SETD5, TIMM8A, PTRH2, SCN1A, SEC24C, CD79B, RREB1, DDX59, ATXN8, CIITA, COL6A2, RAB3GAP2, SYNE2, CEP152, FGG, JMJD1C, TK2, DISP1, NIPBL, GRIA3, LIMK1, FANCB, KCTD17, SDHB, COPB2, RAD51, COL6A3, CRYAB, HCFC1, TCTN2, RNASEH2B, RPL10, PSEN1, CAMTA1, RAPSN, GJA1, TRMT1, WDR45, ARHGAP29, MAGEL2, ACADM, BSCL2, PNP, MT-ATP6, CYP7B1, ITGA7, MAP2K2, ASXL3, GTF2H5, FANCE, PTCH1, PYGM, EFNB1, FMR1, KMT2A, SYP, REEP2, MYH14, SLC25A19, PLP1, MYLK, KANSL1, SHANK3, MAG, SLC6A8, TMEM67, DAG1, AMER1, PIGN, ERCC4, ATP6V1E1, CNTNAP2, CTCF, SLC9A7, FANCG, NELFA, EDA2R, IFRD1, NT5C2, TGFBR1, CDT1, TBCE, GABRA5, TBL2, PIGW, WNT10A, TCTN3, DHCR7, FA2H, SEC23B, TTBK2, MARS2, PEX10, DISC1, KIF5A, AFF4, GBE1, FIG4, WAC, FHL1, SPAST, RUBCN, PRDM8, FXN, SVBP, FTSJ1, SPG11, NIPA1, PEX6, RFC1, MAN1B1, SGCE, PRKCG, ZEB2, STAG2, TAF13, TERT, HPSE2, BRAF, RAB39B, HBA2, ANKLE2, RARS1, PLOD1, NONO, RYR1, BTK, PNPLA2, MMACHC, HIRA, VPS13B, TTN, ALG2, RAD51C, PSAT1, DPYD, CDH1, MED13L, ZFR, IGLL1, TARDBP, ARSI, TCOF1, MYH7, KCNH1, MEIS2, IDUA, STIM1, SIGMAR1, IFIH1, CDKN2A, GDF5, FDXR, SOX4, HSPD1, MYT1L, MAD2L2, DLG1, XRCC2, PGM3, FGF12, PIGT, TGFBR2, PTCHD1, PURA, INPP5E, PHGDH, SCARB2, HBB, PNPLA6, PIGO, SLC6A3, SLC2A10, MYMK, SLC33A1, MYL2, FKRP, TGIF1, LARGE1, AK9, ARID1B, EHMT1, RFC2, NFKB2, RTL1, SIL1, NOG, ATXN1, ACTG1, ROR2, TRMU, CHRNB1, NOTCH2, ALDH18A1, ADGRG1, CHST14, ATP6V0A2, ADSL, ZNF335, FLRT1, PAK3, ZMPSTE24, ARX, LRP4, MED13, TRAPPC14, DMGDH, UBE2T, GYG1, AHI1, CPT1A, DNM2, SOX11, HPRT1, SIM1, POU1F1, FBN1, ERMARD, AFG3L2, XYLT1, RFT1, SCN4A, SLC6A17, PFKM, ESCO2, GABRB2, TRIP13, CPT1C, NGF, TRAF7, CDK19, ALG13, EEF2, DLL1, WDR48, FOXE3, NUP88, SDHD, GRIN2D, ANO3, UBE2A, SPEG, IL7R, RIPK4, WDR26, WNT10B, PMPCA, CHN1, NGLY1, FANCL, CAPN3, ORC1, KDM1A, EVC, CHAT, MYH11, STUB1, B9D1, NF1, SOS1, LAS1L, ERCC6, MTHFR, ORC4, DSE, L1CAM, AP3B2, ZNF41, ERF, PGAP1, PDK3, PCDH19, GSN, SLC1A4, NEB, PIEZO2, CIT, NTRK2, NSD1, GNAL, PROKR2, HACE1, MED25, CDK6, UPF3B, SYT1, LDB3, IFT52, EDA, TPM2, FARS2, ABHD5, FANCM, CHCHD10, DYNC2H1, CHRNE, HESX1, NODAL, BMP2, MED12, SEMA3E, MFN2, COL2A1, TRPV4, KDM5C, TWNK, SYT2, POLR1D, GPC4, PPP1R15B, IHH, CYFIP2, LHX4, CPT2, PNPT1, ERCC1, TGFB3, NID1, FAM149B1, EOMES, NECAP1, SMARCD1, SLC39A4, MAPK1, CEP63, PEX2, SOX2, ACTB, B4GALNT1, COL7A1, PAFAH1B1, BPTF, HMBS, BICD2, SLC52A2, ORC6, ALG14, RFXANK, MRE11, THOC2, DPM3, YY1, TCF4, AMPD3, PIK3R1, DOCK3, MBD5, FLII, LAMB2, REST, ALS2, SMAD4, TRIP4, PDYN, KRAS, CACNA1S, NOTCH3, PMP22, CHEK2, MYPN, RAD21, MCTP2, EYA1, DES, GNAI3, TGDS, ASPA, FGFR2, GDAP1, DCLRE1C, SCYL1, ERCC2, CEP41, ACTL6A, REEP1, ANKRD11, FOXG1, PPP2R5D, PODXL, KLHL7, PDE4D, RNASEH2C, FOXP2, MAP2K1, SGCG, DMD, AFF2, ATP6AP2, SMC1A, UBE3A, DPF2, USP27X, GFPT1, SEMA5A, MSTO1, HSD17B10, YWHAG, C2CD3, COL11A2, DPH1, PIGL, AGRN, MSH6, PDHB, AUTS2, RNASEH2A, RRM2B, ATP1A3, SUMO1, KCNQ2, EZH2, RXYLT1, AP5Z1, RTTN, ATP7A, DEAF1, ARID1A, PDE8B, INPP5K, CREBBP, DDRGK1, MYH3, COLQ, KCNJ6, TRIM32, ATAD3A, CHSY1, HNRNPA1, PANK2, AP4E1, HDAC4, WWOX, NAGS, SYNGAP1, CYP2U1, DYNC2I2, TTI2, CCT5, UBB, HUWE1, HBG1, POLR3A, FLVCR1, ACTL6B, VAC14, PHF6, THOC6, SETBP1, RDH11, OFD1, CHRND, MGME1, TMEM216, SUFU, SZT2, ATP13A2, TDP1, ACSF3, ACTA2, HERC1, TREM2, HDAC8, FAM111A, PEX19, SMS, TRAPPC11, REV3L, RFWD3, MEF2C, METTL5, FBLN1, ERCC3, SLC25A1, TGFB2, HNRNPK, HRAS, OTUD6B, UBE3B, CACNB4, ALX1, PEX16, CC2D2A, ATL1, CLIP2, EMD, SNRPN, FGA, ARNT2, NTNG1, MTMR14, NFIX, TFAP2B, C1S, ADCY5, COL12A1, PIGY, HCN1, KLC2, AP4B1, B4GAT1, FBN2, SLC5A7, GCH1, PTH1R, CD96, RTN2, GPT2, SARDH, KCNA2, SP110, FRMPD4, DHCR24, BRF1, KCNE3, DYNC2I1, TBC1D24, SDHAF1, TUBB3, MT-CYB, TRIO, COL11A1, BIN1, ASAH1, EDN1, IGBP1, DMPK, SELENOI, CLTC, LAMA2, POMK, PAX3, CFL2, KIF11, PRRT2, SCN3A, CHRNA1, RNF113A, SLC35A2, TMEM231, TSPAN7, GRIN1, RPGRIP1, CAPN1, ARSA, SF3B4, FKTN, SKI, ADA, APP, CPLANE1, KCNJ8, CRIPTO, MUSK, ELN, MFAP5, TFG, FGF8, POGZ, TBL1XR1, FOXP1, KNL1, SON, COG6, HLA-DQB1, BCORL1, DSTYK, KLHL9, POLG2, FLNB, HACD1, GFM2, CCDC88C, SGCD, DPAGT1, ZMIZ1, CDC6, CEP135, DALRD3, SIX1, DARS2, LAMA1, SDHA, HNRNPU, SGCA, MAP3K20, BTD, ATP1A2, PEX13, TP63, ATAD1, SMARCA4, DYRK1A, DRD2, PRMT7, ODC1, FANCD2, GTF2I, DNAJC3, ITPR1, DNAJC19, SASS6, SPR, IBA57, NUS1, ADNP, NUP62, CHRNA7, GCDH, WDR62, DVL1, FKBP14, KAT6A, POR, SMARCB1, LMNB1, CACNA1A, PAX9, CNKSR2, ATXN10, CHD1, SMARCC2, NSDHL, ZSWIM6, SMAD3, CTNND2, CEP57, STAC3, PLCB4, USP8, NECTIN1, DNAJB6, FLI1, COL4A1, POLR1C, PSMD12, NDE1, BLM, SLC13A5, PIK3R5, MMUT, ARV1, CWF19L1, RBM10, MYOT, TWIST1, ARVCF, SCN8A, CEP55, COL6A1, FAM20C, MAT2A, RECQL4, CSTB, ERLIN2, MME, GLI3, PDE6D, CDON, PNKP, GJC2, FOXP3, DNMT3A, TMEM43, PARS2, TANGO2, SNAP25, DNMT1, ZDHHC9, GPHN, GMPPB, PMM2, ANK3, MSX1, MPLKIP, PROP1, FBXO7, GRID2, LRP6, SLX4, AARS1, PRRX1, WDPCP, GDI1, GABRG2, POMT2, KAT6B, AMPD1, FANCC, PLEC, EP300, MFSD2A, RASA1, SOX3, RNF135, CHMP2B, MGAT2, ASXL1, BCR, RFX5, COL1A2, KBTBD13, B3GALT6, EDARADD, KIF14

Column: 41431_2023_1486_MOESM3_ESM.xlsx-StepB2-Offspring_gene
Genes (181): SLC5A7, FGFR1, WNT10A, SYT2, EIF2B2, MYO9A, ERCC5, SYNE1, ZIC4, SCN4A, TMEM43, AMELX, LDHA, GFPT1, GLB1, ERCC8, EIF2B1, ASS1, FHL1, MUTYH, GRIN1, PTCH1, LAMB2, LDHB, SLC39A13, RYR1, CSTB, DLK1, NOG, ROR2, MMUT, ARSB, SHH, ETFDH, SLC25A1, FLAD1, TTN, NODAL, NPC1, CD79B, EIF2B4, SNRPN, AXIN2, SACK1H, SLC18A3, CHRND, DLD, ACP4, EMD, POLD1, GAA, SNAP25, PDHX, FBN1, BLNK, MUSK, CDKN1C, IGLL1, RTL1, ITGB6, PIK3R1, EDA2R, ZIC1, IGF2, SLC25A32, PDP1, FGF8, EDARADD, AK9, KANSL1, LAMB3, IDUA, NTHL1, GMPPB, RAPSN, HOXD13, HNRNPK, EDA, DISP1, EIF2B3, FBLN1, B3GALT6, ETFA, TRAF6, LRRC8A, SRPX2, CLCN5, MAPT, UBE3A, NPC2, LMNA, ATP10A, OCRL, TGFBR2, CHRNE, CHRNA1, KDF1, FGFR2, STAG2, ERCC4, BTK, COL9A3, NSD1, PLOD1, DOK7, TGIF1, AMBN, DLX3, COL13A1, SYNE2, SLC24A4, APC, LRP4, DLAT, LONP1, FOXH1, POLE, CHRNB1, KLK4, DLL1, HSD17B10, ERCC1, SOX5, ERCC6, AARS2, TCF3, COL11A1, VAMP1, COLQ, SELENON, DPAGT1, EIF2B5, PDHB, GFAP, AMTN, CDON, GLI2, SMC1A, GPR68, ALG2, FKBP14, WAC, COL9A2, EDAR, PI4KA, GAS1, COL2A1, CD79A, EP300, CREBBP, ARSA, WDR72, ODAPH, B4GALT7, MYH7, MMP20, PQBP1, COL9A1, FOXG1, PSAP, PTEN, ALG14, RELT, ENAM, ERCC2, ADGRG1, FIG4, PDHA1, ZIC2, SIX3, MSH3, CHAT, ABCD1, AGRN, MAN2B1, ETFB, LOXL3, KMT2C, OCA2, EHMT1, CRIPTO

Column: 41431_2023_1486_MOESM3_ESM.xlsx-StepB2_variants-gene
Genes (122): SGCG, TBCE, MT-ATP6, TPP1, SGCB, HERC1, MARS2, USP8, IDUA, TRMT1, POMT2, ZFYVE26, NTRK1, SIL1, SQSTM1, TIA1, POMGNT1, PROKR2, FA2H, SYNE2, BMPR1B, VAC14, ATP13A2, IFIH1, SPG7, POLR3A, STAG2, NCAPD3, RAI1, PDYN, MT-CYB, GALC, GJA1, CAV3, DYSF, COASY, PRKCG, CCDC88C, SCN4A, SETX, RFC2, SPG11, ATXN3, FGD1, PPP1R15B, HDAC8, FKTN, ALS2, HOXD13, ADAR, WAC, PRMT7, CHCHD10, STIL, PSAP, POLG, FBN1, KIF1C, FLVCR1, TK2, KMT2E, MTPAP, AP5Z1, SMS, ATXN2, ROR2, SDHAF1, CACNA1S, ATXN10, WDR35, KIF1A, WDR48, CACNA1G, NT5C2, PLEC, KIF5A, DDX6, MSX1, TCF20, BEAN1, LRIG2, MAPK1, SPAST, TRIP11, DDHD1, SOX9, SYNE1, SGCA, IQSEC2, TBCD, SACS, GNE, COL4A1, TRMT10A, GJC2, MAN1B1, TBCK, MED13L, CEP290, PIK3R5, FBXO7, CAPN1, FKRP, TANC2, SDHB, ATXN1, IFT43, WWOX, CASQ1, MMUT, HPSE2, TTN, TBC1D24, BRCA2, MYH7, TRAPPC11, MED12, LAMA2, SEMA5A, SMC1A, BSCL2, DKK1

Column: 41431_2023_1486_MOESM3_ESM.xlsx-StepC1-Case_gene; 41431_2023_1486_MOESM3_ESM.xlsx-StepC2-Case_gene
Genes (38): UBAP1, SPG7, DYSF, ZFYVE26, POLR3A, REEP1, SOD1, ATXN7, TBCD, PRNP, SPG11, MT-ATP6, KIF1A, HSPB1, CASQ1, KCNA2, DOK7, NIPA1, AFG2A, GNE, MFN2, POLG, SPAST, CLN5, SPTAN1, DNM2, TUBB4A, DYNC1H1, B4GALNT1, PTRH2, HINT1, KIF5A, MCOLN1, PLP1, ABCD1, MYH7, PNPLA6, FA2H

Column: 41431_2023_1486_MOESM3_ESM.xlsx-StepC1_variants-gene
Genes (35): ACSF3, NEB, POMGNT1, TTN, PLEC, CHCHD10, LDB3, TRAPPC11, LAMA2, MYH7, COL6A3, SGCB, KIF5A, GNE, POMT2, PNKP, MATR3, CAV3, FKRP, DYSF, RYR1, BUB1, SGCG, TIA1, SCN4A, SQSTM1, SPEG, ORAI1, MORC2, SYNE1, SPAST, SYNE2, MTMR14, SGCA, COL6A2

Column: 41431_2023_1486_MOESM3_ESM.xlsx-StepC2-ORPHAcode_gene_1
Genes (1222): ALMS1, HBG1, LDLR, PMP22, TANGO2, CTSH, DKK1, FA2H, ZMYND11, MEFV, FAN1, GPR179, STT3A, UBB, KCNJ10, MED12, ADAT3, FBN1, NEXN, NDUFA1, DNM2, TERT, STAT3, SCN2A, MBD5, OPA3, DNAH1, ATXN8, BEAN1, DNAI1, COL4A1, MTFMT, POMT1, SZT2, TMEM240, CLIP1, EEF1A2, COL13A1, HLA-DRB1, OFD1, ITPR1, RDH12, LIPC, AP4B1, TBP, B3GALNT2, NGLY1, ALKBH8, IL1RAPL1, TXNRD2, MT-ND1, ZC4H2, GLT8D1, ADGRG1, RPE65, B4GAT1, KEAP1, PAH, LRP4, HNRNPU, SPART, AP4S1, GMPPA, TMPO, FKTN, NDUFB9, PEX14, FHL2, STUB1, COL1A1, CHCHD10, RUBCN, ZFR, GABRA2, ELOVL4, WDR48, TK2, CSTB, MED25, ANKRD1, NDUFB8, PDE11A, MT-CO1, ZNF711, ASH1L, GABRA5, CDH3, SDHA, TOR1A, ABCA4, SET, TREM2, MYH7, PLEC, SKI, DES, GRIN1, METTL23, HLA-B, CDK19, SCN8A, ATAD3A, PRKRA, VPS11, FGFR1, DDHD2, TCF4, SYCP3, LCA5, VAMP1, CHAT, MYF6, GCK, RBMY1A1, AP1S2, CYP2R1, CRB1, GORAB, PNKP, HS6ST1, NEB, FANCM, MAGEL2, RXYLT1, ACAD9, COL3A1, SLC25A24, WARS2, UNC13A, ORAI1, RNASEH2A, DOCK8, KCND3, MATR3, MT-ATP6, NDUFA12, MT-CO3, SCN1A, BAG3, SMARCE1, HACE1, SLC18A3, BICD2, PRDM16, FGF8, KLHL10, COL12A1, DRC2, ELN, HCFC1, NDUFS4, ZMYND15, PHKA2, TNFSF4, SGCA, PGAP1, GNB1, LIMK1, ATP6V1A, TMEM216, PAFAH1B1, SLC30A10, GPAA1, GDAP1, FTL, RPS6KA3, GALK1, PIGN, SMARCB1, ODAD4, SNAP25, CACNB4, AGRN, TUBB4A, DNAL1, FBXO31, TRPM3, SACS, SELENOI, NKX6-2, RPGR, TBC1D24, LMNA, ABHD5, TAF1, SLC26A2, RHO, GPR101, CLCN1, LARGE1, NDUFA13, LDLRAP1, CDKN2A, RASA1, TRAF7, PUF60, GM2A, UBAC2, NDUFA10, HTRA2, SH2B1, DHH, MYH14, LRRC56, SCN9A, DDX3Y, TIMM50, SDHAF1, DOK7, TBL2, HADHA, TRPC3, NOP56, HINT1, AHCY, CACNA1G, ASAH1, ABCG5, STK36, GLRX5, CRBN, MT-CO2, LAMA2, VAPB, PCSK9, EED, B4GALT1, MECP2, SLC25A20, CCNF, SLC5A7, RSPH4A, CLP1, PROM1, INS, DNAJB13, LHX3, BAZ1B, CHMP2B, TNIK, ERCC8, ZNF592, CHD7, INSR, POLE, AP3B2, PPP2R5D, ZFYVE26, ATRX, CCDC88C, TWNK, NDP, INPP5E, CYP27B1, DYSF, PON3, MYO9A, CSNK2B, DSG2, TIA1, MAPK10, HNRNPK, NPHP1, SPEG, SIGMAR1, CCNO, ATXN1, DNAJC6, FLRT1, CACNA1B, TELO2, SETX, DSTYK, MAPT, WASHC4, MT-ATP8, LTBP4, NSUN2, FRG1, MKS1, PFN1, KIF1C, DNAAF19, ARSA, ATP6AP2, PEX5, NECAP1, ZNF81, JPH3, VHL, DPAGT1, GATA3, HSD17B10, DRC1, DNM1L, GRM6, NAGA, SAG, SPEF2, MAP3K20, CACNA2D4, ANXA11, FBXO7, TBCD, SLC12A3, SIK1, BCOR, NEK10, WASHC5, ANO5, IFIH1, SLC18A2, NDUFS1, DNAJB6, STAT4, HERC1, NUBPL, PMS1, PGM3, GABRB3, SPATA7, PRRT2, DMGDH, ERBB4, ACSF3, PRPH2, POMT2, CLTC, TPI1, SLC39A14, MARS2, EPB41L1, NGF, SLC7A7, CUX2, CAPN1, NME8, TET2, HACD1, VCL, NOG, TTN, NDUFV2, CP, MYH6, VCP, KCNAB2, PRNP, CFL2, KAT6A, PRKAR1A, ERAP1, FGF17, POLD1, EPM2A, NSMF, ATAD1, ACADVL, RGS9BP, ZNF41, ATN1, KCNC3, BAP1, UCHL1, GABBR2, CLCNKB, POLG, DUSP6, FLNC, SPAST, KLHL41, ERCC5, TNNT1, GNAS, LMX1B, CAP2, MED12L, TRIM32, PDK3, NHLRC1, DNAAF2, ATP2B3, ASPA, OPA1, ERLIN1, OCA2, DDB2, CCT5, SNAP29, GTPBP3, ANG, FLVCR1, ARSI, CIZ1, KBTBD13, TGFBR2, SPG21, EPCAM, ATXN3, SLC33A1, MAP3K7, ADGRG2, STT3B, MORC2, NONO, GBE1, RPS20, TGFBR1, DUX4, CARS2, INPP5K, FKBP14, DAZ1, TTC12, CLTCL1, SCARB2, DMXL2, ADCY5, TEX15, APP, PI4KA, PRDM5, RNASEH2B, AARS1, AFG3L2, ANO10, TRIO, NDUFV1, SLC35A2, GSN, DMPK, BSCL2, ANGPTL6, TACO1, DNAH11, CISD2, AP4M1, CACNG2, POMC, UBA5, COL6A2, MTM1, TREX1, SUZ12, MST1, HPCA, ST3GAL3, GFPT1, B4GALNT1, ATP1A3, EMD, FMN2, NSDHL, PEX26, PET100, SYT14, SYP, NUP62, DLAT, FGFR3, GFM2, ARG1, RARS1, LIPE, GBA1, PEX12, SLC25A22, LAMB2, VPS13A, NTRK1, GRM1, HK1, TAF4B, SYNE1, TYMP, EDC3, DNAH5, PANK2, DHDDS, PYCR1, SPIB, PSEN1, CEP290, DNAAF1, WDR19, THSD1, SDHB, COASY, SAMHD1, MTPAP, SEMA4A, UPF3B, AEBP1, TRMU, SCN4A, AIP, CFAP298, RSPH3, TCAP, ABCD1, SNRPN, THAP1, RYR1, RNF168, SLC1A3, NDUFAF4, CFAP410, NDUFS3, AAAS, GGCX, GABRA1, PON1, TP53, DNA2, CDKL5, ODAD2, DNM1, COL5A2, STX1B, TACR3, GNRH1, FRRS1L, MYMK, L1CAM, PMPCA, WDR73, GRK1, ACTA1, CHAMP1, CACNA1F, CDC42, NALCN, EPHA4, NDUFB10, FRMPD4, SRPX2, PNPLA2, FHL1, TPM1, DUOX2, SYNE2, MED23, NYX, INVS, MT-ND5, POMGNT2, NDUFS6, UGT1A1, IBA57, NDUFA6, VPS37A, CRX, TNFSF15, B3GALT6, COQ8A, LAMA1, TBK1, TTR, MLH1, GNAL, KRAS, PRPS1, LIPT1, COXFA4, YY1, HYCC1, PRKACA, PLXND1, GJC2, LMOD3, NEBL, ODAD1, PRPH, ATXN10, SNCA, MYPN, FIG4, CHRND, CFAP221, CYP2U1, DGUOK, XRCC2, GNRHR, PTRH2, HLA-A, GPT2, PDP1, CLN8, TAOK1, GIGYF2, MAN2B1, HSPB1, HMBS, HLA-DQB1, USP9X, UNC80, WDR45, FOXP3, SLC6A1, TBCK, GCH1, CNGB3, TLR4, IQSEC1, COX15, BRSK2, APOB, PEX2, KLRC4, SLC52A2, PCDH19, TEX11, EXOC6B, MPZ, DNAAF4, IFT140, USP9Y, MFN2, AK9, CPT1C, NTRK2, PRKAR1B, GTF2I, SEPTIN9, DOLK, SRSF2, ACTC1, SORL1, NT5C2, GMPPB, NTNG1, CPOX, CFAP300, LMAN2L, COQ2, IQCB1, GRIK2, DYNC1H1, FOXJ1, CCR1, HTT, CIC, NDUFA9, RAF1, KCNA2, GRIN2B, PDE6B, FMR1, MSTO1, GTF2IRD1, NDUFAF1, DAZ3, KCNE3, SDHD, ATL1, AIMP1, GDI1, CABP4, PAK3, SMS, TECR, MT-ND4L, GABRB2, PROK2, CETP, SCO2, POLR3A, DCPS, TUSC3, TBX15, GJB1, STIM1, SPAG1, KISS1, LDB3, TH, AP4E1, LRAT, PDE8B, ARL6IP1, CCDC39, KCNQ2, ALG13, RERE, PDGFB, PHKG2, PARS2, CPT2, AKT1, ERCC4, CEP41, ATP1A2, MYT1L, ATP7A, TAF2, PRKN, FKRP, HSPD1, EZR, MTHFR, TRAK1, C4A, CHD2, DNAJC13, SLC25A1, ZNF469, TUBB3, ELOVL5, ANOS1, GJA1, RTN2, PURA, NDUFS7, PARK7, SLC6A5, TDP1, PCSK1, CWC27, PLEKHG4, SDCCAG8, TMEM106B, SURF1, PSEN2, HNRNPA1, SOHLH1, CFTR, CEP126, PDX1, GABRD, RNASEH1, NF1, SLC1A4, GTF2E2, SIM1, DEAF1, MEN1, TNPO3, TRPV4, LRRK2, SCN1B, SCYL1, TULP1, TBCE, ADGRV1, MT-ND6, MCIDAS, DNAH9, DPM2, ATXN7, EEF2, IFT54, MPLKIP, PGK1, FOXP1, POLG2, SRD5A3, SP110, WFS1, XPC, MAG, SLC45A1, GDF5, ZNF365, PFKM, TPP1, ALAD, ACTN2, SATB2, RAB11A, FGF12, DNAAF3, AHI1, PEX3, MMEL1, DNAAF5, PEX16, GLRB, DCXR, WWOX, EFTUD2, TEX14, SGCD, CAMK2A, DAXX, CEP120, FLII, RPGRIP1, DNMT3B, SIL1, ZMYND10, MAN1B1, FGF14, AFG2A, HCN1, CNKSR2, CC2D1A, PDE10A, FLNA, PABPN1, TTBK2, DNAAF11, SLC9A7, PEX19, KY, MAF, HADH, AMPD2, KIF11, AIFM1, TAC3, DALRD3, ABCG8, AMPD1, NDST1, USP27X, PUS1, RSPRY1, RSRC1, GLRA1, HSPG2, NUS1, SETBP1, ALG2, GALC, CWF19L1, CYFIP2, LINS1, POU3F4, GNAT1, PPOX, HARS1, PYGM, ZC3H14, GAN, CDH15, HOXD13, TDRD9, ZNF423, RAB3GAP2, CHEK2, MPDU1, PIK3CA, GABRA3, TGM6, DPM3, EIF4G1, CUX1, RNF113A, TMEM138, ALS2, TPM2, ABCA1, MTMR14, NTHL1, PCYT1A, ADAMTS2, NEFH, LAMA4, CPT1A, TMEM231, MSH2, BMPR1A, MT-CYB, SPTBN2, NDUFAF8, KCNQ5, SPG7, GPR35, TMEM126B, SYT2, DARS2, GPHN, SLC39A8, GYG1, NDUFAF2, PLA2G6, RNF43, DDHD1, FUS, DLG3, PRICKLE1, FOXRED1, PRDM8, MYO5A, AGL, ECHS1, KCNJ11, HCRT, IDUA, NDUFA2, SUN5, FARS2, IFRD1, CAMK2B, POGZ, NDUFAF3, ENG, SMCHD1, PTS, REEP2, RPL10, KLHL9, DICER1, PPP1R15B, MBOAT7, LMNB1, CPLX1, RAPSN, HUWE1, ACADM, MT-ND2, NDE1, LRIT3, STXBP1, CHRNA1, HNMT, GAS2L2, FTSJ1, ERCC2, IL23R, DCTN1, NSD1, IL12RB1, THOC2, ARV1, SPR, KISS1R, MME, ERCC6, GABRG2, HAND2, TRIP4, SLC25A4, MUSK, NR5A1, ERCC3, DNMT1, GRIN2D, TXN2, ADAMTSL1, RNASEH2C, ARHGEF6, TARDBP, TGM1, PEX11B, TSPY1, NDUFAF5, ALG14, TTPA, KCNJ13, NDUFAF6, KIF1A, TRAPPC9, ATP13A2, GRIA3, FBLN1, NDUFS2, CPLANE1, SYNJ1, GLE1, MSH6, GRID2, REV3L, SCN5A, RD3, DAB1, SLC6A3, ADAR, DHCR24, TSPAN7, NDUFS8, MID2, XYLT1, YARS2, MICU1, HFE, NANOS1, MRE11, COL1A2, MTTP, CC2D2A, SLC1A2, DAO, PMFBP1, HBD, CAV3, PLOD1, NPHP3, SLC19A3, SPRY4, ODAD3, ABCC9, NACC1, VPS13C, PPARGC1A, MFF, NIPA1, ITGA7, TNNI3, OSTM1, ATCAY, PINK1, PRKCG, UROC1, SGCB, CACNA1S, COL5A1, TFG, SYCE1, GNB3, FAS, ATP10A, WDR11, PLP1, NOTCH2NLC, MDM2, IMPDH1, KDM5B, RDH11, TMEM43, PRSS12, FXN, SAR1B, MICOS13, OPTN, AMPD3, ERCC1, AUTS2, SCN3A, ATXN2, RSPH9, SQSTM1, SOD1, CCDC40, KLC2, SLC24A1, NAGS, RRM2B, NOTCH3, POLR1C, SLC2A3, YWHAG, GATAD1, TIMM8A, P2RY11, ABCC8, NR2F1, APOC3, DMD, CAMTA1, PLAA, PDHA1, CYP7B1, AP2M1, COL6A1, GUCY2D, ARX, USP8, SLC25A15, MOG, CAPN3, TARS1, SYNGAP1, CRADD, PNPT1, PTCHD1, CLIP2, PMS2, CLCN4, CHST14, GNE, IL10, UBE3A, CLIC2, USP45, POMGNT1, LIPA, MGME1, ACSL4, TRMT10A, CACNA1A, TPM3, SDHC, RFC2, TNNC1, RAB39B, PYCR2, VPS35, TOMM40, UBQLN2, SGCG, CASQ1, SMO, PPCS, RAI1, NDN, ADA2, LRP2, HYDIN, TAF15, PEX10, KIRREL3, MSH3, MT-ND4, AHDC1, LYST, SLC16A2, ANO3, BMP4, SLC2A1, BIN1, GBA2, RFC1, CHRNB1, PODXL, KCNA1, TAF1A, SLC25A3, COL2A1, RBM20, DAZ2, MYL2, IL12A, DAG1, MEIOB, CEP164, GDF6, GRN, AGTR2, PEX6, PON2, RGS9, KIF5A, HBB, HADHB, TRPM1, TGFBR3, KIT, SPG11, POU2AF1, NF2, SETD5, PPP3CA, TNNT2, SELENON, MYBPC3, REEP1, DAZ4, POLR3B, DRC4, GTF2H5, PIGC, UBTF, DSE, IQSEC2, POMK, DNAAF6, PEX13, NPHP4, MMACHC, SLC13A5, FOXG1, COLQ, KCNJ18, MT-ND3, DNAJC3, EZH2, PTEN, XPA, ALDH18A1, KCNB1, PMM2, NDUFB3, KCTD7, KCNQ3, ADSS1, PNPLA6, ATP6V0A2, ACTL6B, PEX1, DNAI2, KCNK9, HIVEP2, ERLIN2, HNRNPA2B1, CHRNE, TMEM237, IRF5, MLH3, TIMMDC1, PIK3R5, NEK1, COMP, PSAP, AIPL1, CTDP1, ABCA7, KPTN, PDYN, ASXL1, NMNAT1, AP5Z1, PLN, NDUFB11, COL6A3, TRAPPC11, RSPH1, ASXL3, CSRP3, MYOT, GRHL3, PPARG, CRYAB, SUFU, SARDH, MEF2C, CRPPA, NKX2-1, ZEB2, PROKR2, PPP2R2B, NDUFA11

Column: 41431_2023_1486_MOESM3_ESM.xlsx-StepC2-Offspring_gene_1
Genes (163): COL4A1, SLC52A2, ERCC1, SERPINF1, CTSF, EIF2B1, P3H1, PPIB, SNAP25, SYNE1, POLE, EMD, PSAP, B3GALT6, MUSK, PLOD1, OCRL, AXIN2, POLD1, ERCC8, DOK7, LOXL3, IFITM5, PTEN, ALG2, CLN3, AK9, COL2A1, LDHB, SLC18A3, EIF2B5, SRPX2, COQ2, COL9A3, SLC39A13, ERCC5, P4HB, NAGA, PYCR1, FOXG1, RYR1, GFPT1, CHRNA1, COL9A2, B4GALT7, CPT2, SGSH, EIF2B3, HEXA, ADGRG1, TTN, OCA2, CHRNB1, MYH7, MYO9A, FKBP10, LIPA, ERCC2, HLA-DRB1, GAA, TPP1, ATXN3, CAV1, PI4KA, CHAT, COL13A1, SYNE2, CLN8, GRM1, SLC4A1, EHMT1, GRN, CHRND, CRTAP, WNT1, CLCN5, ERCC4, KIAA0319L, COL1A2, NAGLU, ABCD1, GBE1, GMPPB, SIX3, CHRNE, TMEM43, SYT2, ETFB, ATP6V1B1, MMUT, PPT1, FOXI1, DPAGT1, AGRN, LAMB2, EMX2, GRID2, RAPSN, NPC2, IRF5, COL11A1, SLC5A7, SLC25A1, GALC, CREB3L1, FIG4, SP7, SLC25A32, SERPINH1, LRP4, CLN6, MSH3, KMT2C, ALG14, SELENON, SCN4A, COL1A1, NDN, MESD, ERCC6, PANK2, TMEM38B, SPARC, EIF2B4, SLC52A3, CCR6, HSD17B10, HGSNAT, MUTYH, GRIN1, EIF2B2, ATP6V0A4, ETFDH, FHL1, ALDH18A1, LMNA, GNS, MAGEL2, GFAP, ETFA, COL9A1, ARSA, NPC1, ASS1, CTSD, FKBP14, CTNS, MAPT, AARS2, APC, SEC24D, SHH, CCN2, COLQ, FLAD1, LDHA, SNRPN, NTHL1, ZMPSTE24, VAMP1, BMP1, DNAJC5, KCTD7

Column: 41431_2023_1486_MOESM3_ESM.xlsx-StepC2_variants-gene
Genes (226): ALS2, RPGRIP1, DES, ARX, ATXN3, MYH7, PDE8B, COLQ, CNKSR2, FA2H, WDR48, NEB, GFM2, MED12L, IFIH1, ATP1A3, FLNC, STUB1, TFG, MAPT, MTTP, SOHLH1, ATXN10, MFF, PEX5, PLEC, SORL1, DAG1, DDHD1, PEX10, TRAPPC11, GDAP1, KCND3, PODXL, AP5Z1, ATP6AP2, DSG2, SLC33A1, LAMA2, SGCB, KLHL9, PRRT2, TBCE, CPT2, HMBS, GBA2, KIF1A, NOTCH3, DYSF, B3GALNT2, PGAP1, COL6A3, HSD17B10, FLRT1, CCDC39, HK1, SYNE1, SYNE2, TBCD, MAGEL2, VCP, PRKRA, SETX, COL12A1, CPT1C, PEX6, SPG7, BICD2, NT5C2, ADAR, CYP7B1, SPEF2, CRYAB, DNM2, PLP1, ALMS1, OCA2, ALG2, TGM1, DDHD2, CHD2, LRP4, MT-ND3, LAMB2, PDYN, NEFH, CHRNB1, EEF2, ZFYVE26, ARSI, TK2, ZNF423, DPAGT1, VPS13A, SMARCB1, PLEKHG4, MT-CO1, POLG, HSPG2, ACSF3, MPZ, TDP1, MGME1, SDHD, DNA2, HSPD1, CACNA1G, HNRNPA2B1, CCDC40, CACNA2D4, ANO10, SLC2A1, HLA-A, ACTL6B, CHRND, DKK1, PYGM, ATXN1, CHCHD10, ADSS1, MSH3, AIFM1, ATP13A2, DNAJC6, MYO9A, ALDH18A1, GAN, AGRN, HLA-DRB1, BSCL2, SLC18A3, SPAST, ATN1, VAMP1, BEAN1, TIA1, MFN2, SPTBN2, CACNA1S, CYP2U1, MT-CO3, AK9, LRRC56, PNKP, MECP2, ANO5, FUS, SYT14, ARSA, MARS2, HADHA, SPG11, SGCD, SCYL1, TET2, KCNA1, OPA1, KCNC3, TPP1, AMPD3, MUSK, SCN4A, RYR1, SQSTM1, HINT1, RFC1, FARS2, RAPSN, KIF5A, AP2M1, DNAH11, AFG3L2, ABCA7, HTT, GBE1, HSPB1, CDC42, TBP, PNPLA6, ATP2B3, HYDIN, ATL1, MYH14, POLG2, MTPAP, COL6A2, TTN, NIPA1, MORC2, FXN, RAI1, PDE10A, RARS1, POMT1, ABCC8, FGF8, CCDC88C, ORAI1, KLC2, SDHA, USP8, L1CAM, RTN2, ATXN2, DSTYK, MME, GFPT1, TUBB3, SACS, IBA57, ERLIN2, SGCA, REEP1, LDB3, DNAH9, FKRP, MATR3, ITPR1, MT-ND2, MT-ND1, GALC, AMPD1, NTRK2, DMD, CAPN1, MT-ATP6
